Paper: PMC3080867
Gene lists read by software from the paper's tables and supplementary files (Rummagene). Names were converted to human gene symbols, whatever the organism studied; row order is not kept.

Column: pone.0018660.s004.xls-Shared_interactors-Park-_Alz_10
Caption: the genetic interactomes in a pairwise fashion. The overlaps between interactomes are given in **Table S4**  Shared interactors in disease pairs.(XLS)  Click here for additional data file
Genes (10): ATF7IP, CEP126, CLTC, HNF4A, LRP2, MAP1A, MAPK3, MAPK8, MAPK8IP1, SRC

Column: pone.0018660.s004.xls-Shared_interactors-T1D-_Park_13
Caption: the genetic interactomes in a pairwise fashion. The overlaps between interactomes are given in **Table S4**  Shared interactors in disease pairs.(XLS)  Click here for additional data file
Genes (13): AP1M1, AP2M1, CAV1, EEA1, ERBB4, FYN, HNF4A, LRP2, OGT, PRKN, S100B, SMAD3, SRC

Column: pone.0018660.s004.xls-Shared_interactors-RA_-_Park_15
Caption: the genetic interactomes in a pairwise fashion. The overlaps between interactomes are given in **Table S4**  Shared interactors in disease pairs.(XLS)  Click here for additional data file
Genes (15): AP1M1, AP2M1, BCL2L1, FYN, HSPA8, MAPK8, SRC, SRF, TRAF2, TUBB, TUBB2A, VIM, YWHAB, YWHAE, YWHAZ

Column: pone.0018660.s004.xls-Shared_interactors-T1D-_Alz_26
Caption: the genetic interactomes in a pairwise fashion. The overlaps between interactomes are given in **Table S4**  Shared interactors in disease pairs.(XLS)  Click here for additional data file
Genes (26): A2M, AFDN, AKT1, BCR, CD247, CRKL, E2F1, E2F4, EPOR, GRB2, HNF4A, LRP2, LYN, NCK1, PCNA, PIK3R1, PLCG1, PLCG2, PTPN6, RBL2, SFN, SHC1, SRC, XRCC6, YWHAG, ZAP70

Column: pone.0018660.s004.xls-Shared_interactors-RA_-_Alz_19
Caption: the genetic interactomes in a pairwise fashion. The overlaps between interactomes are given in **Table S4**  Shared interactors in disease pairs.(XLS)  Click here for additional data file
Genes (19): AKT1, BCR, C3, C7, C8B, CASP3, CASP8, GRB2, ITSN1, LYN, MAPK8, PCNA, PIK3R1, PLCG2, PTPN11, SRC, TGFBR1, XRCC6, YWHAG

Column: pone.0018660.s004.xls-Shared_interactors-T1D-_RA_60
Caption: the genetic interactomes in a pairwise fashion. The overlaps between interactomes are given in **Table S4**  Shared interactors in disease pairs.(XLS)  Click here for additional data file
Genes (59): AKT1, AP1M1, AP2M1, B2M, BCL10, BCR, CARD11, CBL, CCNE1, CD4, CD80, CD86, CD8A, CDKN1A, CDKN1B, CNOT7, EGFR, ERBB2, FBL, FYN, GLRX3, GRB2, HDAC4, HLA-DMA, HLA-DQB1, HLA-DRA, IGFBP7, IKBKB, IKBKG, INSR, JAK2, KLRC1, KLRC2, KLRD1, LCK, LYN, MALT1, MARK3, NFKB1, NGFR, PAK3, PCNA, PDPK1, PIK3R1, PLCG2, PPM1B, PPP2CA, PPP2R5A, RB1, SIN3A, SRC, TAL1, TNFRSF1A, TRA, UBB, VAV1, XRCC5, XRCC6, YWHAG

Column: pone.0018660.s004.xls-Shared_interactors-MS-_Park_20
Caption: the genetic interactomes in a pairwise fashion. The overlaps between interactomes are given in **Table S4**  Shared interactors in disease pairs.(XLS)  Click here for additional data file
Genes (20): BAG1, BMPR1B, CALM1, CD28, CLTC, DLG1, DLG4, FYN, HNF4A, HSPA8, MAPK8, RHOA, RUVBL1, SMAD3, SRC, TRAF2, TUBB, TUBB2A, UBC, YWHAZ

Column: pone.0018660.s004.xls-Shared_interactors-MS-_Alz_25
Caption: the genetic interactomes in a pairwise fashion. The overlaps between interactomes are given in **Table S4**  Shared interactors in disease pairs.(XLS)  Click here for additional data file
Genes (25): AKT1, ATF7IP, CASP8, CLTC, CLTCL1, E2F1, ETV6, GRAP2, GRB2, HNF4A, LRP8, LYN, MAPK8, NCK1, PIK3R1, PLCG1, PTPN11, PTPN6, RANBP9, SHC1, SRC, TGFBR1, VLDLR, XRCC6, YWHAG

Column: pone.0018660.s004.xls-Shared_interactors-MS-_T1D_61
Caption: the genetic interactomes in a pairwise fashion. The overlaps between interactomes are given in **Table S4**  Shared interactors in disease pairs.(XLS)  Click here for additional data file
Genes (61): ABL1, AKT1, BCL10, BRCA1, CBL, CD4, CD82, CRK, CRLF2, CTNNB1, DAB1, DNM1, E2F1, EEF1A1, EGFR, FBL, FYN, GAB1, GRB2, HCK, HLA-DMA, HNF4A, ICAM1, IKBKB, IKBKG, IL2RB, IL2RG, IL7, INPP5D, JAK1, JAK2, JAK3, LYN, NCK1, NEDD8, NFKB1, OMA1, PIK3R1, PLCG1, PTK2, PTK2B, PTPN1, PTPN6, PXN, RACK1, SHC1, SMAD3, SOCS3, SOS1, SRC, STAT1, STAT3, STAT5B, TP53, TRA, TSLP, UBB, UBTF, XRCC5, XRCC6, YWHAG

Column: pone.0018660.s004.xls-Shared_interactors-MS-_RA_84
Caption: the genetic interactomes in a pairwise fashion. The overlaps between interactomes are given in **Table S4**  Shared interactors in disease pairs.(XLS)  Click here for additional data file
Genes (82): ACTG1, AKT1, BAG2, BCL10, BIRC2, BIRC3, C1QBP, CALR, CASP10, CASP8, CBL, CD4, CD40LG, CD74, CHUK, DDX3X, DNAJA1, EGFR, ERP44, FBL, FYN, GCN1, GRB2, HLA-DMA, HSP90AA1, HSPA1A, HSPA1L, HSPA8, HSPA9, IKBKB, IKBKG, JAK2, LTA, LYN, MAP3K14, MAPK8, MS4A1, NAP1L1, NCOA6, NFKB1, NSMAF, PIK3R1, POLR2H, PTPN11, RCAN2, RCN2, RELA, RFC5, RIPK1, RIPK2, RPS27A, RPS3, SGK1, SLC25A5, SLC30A7, SLC39A7, SRC, SUMO1, TDP2, TGFBR1, TIMM50, TNFSF12-TNFSF13, TNFSF13, TRA, TRADD, TRAF2, TRAF3, TRAF3IP2, TRAF5, TRAF6, TUBA3C, TUBB, TUBB2A, TUBB3, TXN, UBB, UGGT1, USP15, XRCC5, XRCC6, YWHAG, YWHAZ

Column: pone.0018660.s001.xls-Park-Reported_Gene_s
Caption: studies available for MS, Park and RA, 8 for T1D, and 13 for Alz (**Table S1**)  Detailed records about the studies in the GWAS catalog used in our analyses.(XLS)  Click here for additional data file
Genes (16): AAK1, ATF6, BMP4, BST1, DLG2, DSG3, ISM1, ITGA8, LRRK2, MMRN1, NSF, OCA2, SEMA5A, SNCA, STAP1, STBD1

Column: pone.0018660.s001.xls-Alz-Reported_Gene_s
Caption: studies available for MS, Park and RA, 8 for T1D, and 13 for Alz (**Table S1**)  Detailed records about the studies in the GWAS catalog used in our analyses.(XLS)  Click here for additional data file
Genes (14): APOE, CD33, CLU, CR1, DISC1, GAB2, PAX2, PCDH11X, PCED1B, PICALM, RFC3, SASH1, TTLL7, ZNF224

Column: pone.0018660.s001.xls-T1D-Reported_Gene_s
Caption: studies available for MS, Park and RA, 8 for T1D, and 13 for Alz (**Table S1**)  Detailed records about the studies in the GWAS catalog used in our analyses.(XLS)  Click here for additional data file
Genes (34): BACH2, C1QTNF6, CAPSL, CD226, CD69, CENPW, CLEC16A, COBL, CTLA4, CTSH, ERBB3, GLIS3, HLA-C, HLA-DRB1, IFIH1, IL10, IL2, IL27, IL2RA, IL7R, INS, LPAR3, NAA25, ORMDL3, PGM1, PRKCQ, PTPN11, PTPN2, PTPN22, RASGRP1, RNLS, SH2B3, TYK2, UBASH3A

Column: pone.0018660.s001.xls-RA-Reported_Gene_s
Caption: studies available for MS, Park and RA, 8 for T1D, and 13 for Alz (**Table S1**)  Detailed records about the studies in the GWAS catalog used in our analyses.(XLS)  Click here for additional data file
Genes (11): BLK, CCL21, CD40, CDK6, CTLA4, HLA-C, HLA-DRB1, PRKCQ, PTPN22, REL, SALL3

Column: pone.0018660.s001.xls-MS-Reported_Gene_s
Caption: studies available for MS, Park and RA, 8 for T1D, and 13 for Alz (**Table S1**)  Detailed records about the studies in the GWAS catalog used in our analyses.(XLS)  Click here for additional data file
Genes (42): ACP5, ASAP2, AXDND1, C1GALT1, CBLN2, CD40, CD58, CD6, CENPC, CLEC16A, CSMD1, CXCR4, EN1, GPC5, HLA-B, HLA-DRA, HLA-DRB1, IL12A, IL2RA, IL7R, IRF8, JARID2, KCNB2, KIF1B, MET, MPHOSPH9, NLRP11, PDZRN4, PTGER4, RAB38, RELN, RFK, RPL5, SGCD, SH3GL2, SLC25A36, TMEM74B, TNFRSF1A, WDR7, ZFHX3, ZIC1, ZMIZ1

Column: pone.0018660.s003.xls-interactors-PARK_gwas_35
Caption: genetic interactomes, we derived a list of interacting partners for each gwas-geneset (Table 2, **Table S3**)  List of the gwas genes and their interactors.(XLS)  Click here for additional data file
Genes (31): AAK1, ATF6, BMP4, BORCS7, BST1, CNNM2, CYP17A1, DGKQ, DLG2, DSG3, GAK, ISM1, ITGA8, KANSL1, LRRK2, MAPT, MMRN1, NSF, NUCKS1, OCA2, PM20D1, PRRG4, QSER1, RAB29, SEMA5A, SFXN2, SLC41A1, SLC45A3, SNCA, SPPL2C, STBD1

Column: pone.0018660.s003.xls-interactors-PARK_interactors_160
Caption: genetic interactomes, we derived a list of interacting partners for each gwas-geneset (Table 2, **Table S3**)  List of the gwas genes and their interactors.(XLS)  Click here for additional data file
Genes (152): AATF, AK5, AP1M1, AP1M2, AP2M1, APOE, APP, ARRB1, ATF6B, ATF7IP, ATP2B2, ATP2B4, AXIN1, BAD, BAG1, BAX, BCL2L1, BMP8B, BMPR1A, BMPR1B, BMPR2, CALCOCO2, CALM1, CAV1, CCDC85B, CCNG1, CD28, CDK5, CEP126, CEP70, CLTC, CPOX, CRIPT, CYB5A, CYCS, DCTN1, DLG1, DLG4, DLGAP1, DYNLL1, DYNLL2, EEA1, EIF3E, ELK1, ERBB4, EWSR1, FN1, FUNDC2, FYN, GABARAP, GABBR1, GABBR2, GOSR1, GRIA2, GRIN2A, GRIN2B, GRK1, GRK5, GRK6, GSK3B, GTF2I, GUCY1A2, HNF4A, HSPA8, ITGB1, JUP, KCNA4, KCNJ12, KCNJ4, KRT15, LIN7A, LRP2, LSM7, LUC7L2, MAP1A, MAP1B, MAPK1, MAPK3, MAPK8, MAPK8IP1, MARK4, NAPA, NECAB2, NFYA, NFYC, NLGN1, NLGN2, NLGN3, NOG, NOS1, NPNT, OGT, PFDN2, PFDN4, PIN1, PKP3, PLD1, POLR2E, POR, PRKCE, PRKN, PSEN1, PSME3, RGS20, RHOA, RPLP1, RPS6KB1, RUVBL1, RUVBL2, S100B, SAP18, SEMA4C, SEPTIN4, SLC1A2, SLC6A3, SMAD3, SNCAIP, SNCB, SOSTDC1, SPTB, SQSTM1, SRC, SRF, STAP2, STUB1, STX1A, STX4, STX8, STXBP1, TH, TNC, TOR1A, TPPP, TRAF2, TUBA1A, TUBB, TUBB2A, TWSG1, UBC, UCHL1, USHBP1, USO1, USP9Y, VCL, VIM, VTN, XBP1, YWHAB, YWHAE, YWHAZ, YY1, ZFYVE9

Column: pone.0018660.s003.xls-interactors-Alz_gwas_17
Caption: genetic interactomes, we derived a list of interacting partners for each gwas-geneset (Table 2, **Table S3**)  List of the gwas genes and their interactors.(XLS)  Click here for additional data file
Genes (16): APOE, CD33, CLU, CR1, DISC1, GAB2, NECTIN2, PAX2, PCDH11X, PCED1B, PICALM, RFC3, SASH1, TOMM40, TTLL7, ZNF224

Column: pone.0018660.s003.xls-interactors-Alz_interactors_109
Caption: genetic interactomes, we derived a list of interacting partners for each gwas-geneset (Table 2, **Table S3**)  List of the gwas genes and their interactors.(XLS)  Click here for additional data file
Genes (109): A2M, ACTN2, AFDN, AKT1, ALB, AP2A1, APOA1, APOA2, ARHGAP32, ATF4, ATF5, ATF7IP, ATP5MF, BCR, BRD4, C1QA, C3, C4A, C4B, C7, C8B, C9, CASP3, CASP8, CCDC141, CD226, CD247, CD55, CEP126, CEP63, CHTF18, CIT, CLTC, CLTCL1, CNTF, COL4A1, CR2, CRKL, CTSB, DDIT3, E2F1, E2F2, E2F3, E2F4, EIF3A, EIF3H, EPOR, ETV6, FEZ1, FUT4, GRAP, GRAP2, GRB2, HNF4A, IFT38, IFT54, ITSN1, KCNQ5, LAT, LDLR, LEP, LRP1, LRP2, LRP8, LYN, MAP1A, MAP2, MAPK3, MAPK8, MAPK8IP1, MAPT, MBD3, MDFI, MED28, MMP25, MYO1A, NCK1, NDEL1, NEFM, PAXIP1, PCNA, PDIA3, PIK3R1, PLCG1, PLCG2, PLTP, PON1, PTPN11, PTPN6, RAD17, RANBP9, RASSF7, RBL2, RFC1, RFC4, SCARB1, SDC2, SFN, SHC1, SKIL, SPTBN4, SRC, SYNE1, TGFBR1, TGFBR2, VLDLR, XRCC6, YWHAG, ZAP70

Column: pone.0018660.s003.xls-interactors-T1D_gwas_52
Caption: genetic interactomes, we derived a list of interacting partners for each gwas-geneset (Table 2, **Table S3**)  List of the gwas genes and their interactors.(XLS)  Click here for additional data file
Genes (46): BACH2, C1QTNF6, CAPSL, CD226, CD69, CDK2, CENPW, CLEC16A, COBL, CTLA4, CTSH, DIO3, DLK1, ERBB3, GLIS3, HLA-C, HLA-DRB1, IFIH1, IKZF4, IL10, IL2, IL27, IL2RA, IL7R, INS, LPAR3, NAA25, ORMDL3, PGM1, PHTF1, PRKCQ, PRM3, PTPN11, PTPN2, PTPN22, RAB5B, RASGRP1, RMI2, RNLS, RTL1, SH2B3, SUOX, TNP2, TRAFD1, TYK2, UBASH3A

Column: pone.0018660.s003.xls-interactors-T1D_interactors_316
Caption: genetic interactomes, we derived a list of interacting partners for each gwas-geneset (Table 2, **Table S3**)  List of the gwas genes and their interactors.(XLS)  Click here for additional data file
Genes (311): A2M, ABL1, ABL2, ACTN4, AKT1, AP1M1, AP2M1, B2M, BCAR1, BCAR3, BCCIP, BCL10, BCL6, BCR, BDKRB2, BIRC5, BRCA1, BTLA, CARD11, CASP4, CAT, CAV1, CBL, CCKBR, CCNA1, CCNA2, CCNB1, CCNB2, CCNB3, CCNE1, CCNE2, CCNK, CD247, CD33, CD4, CD53, CD80, CD82, CD84, CD86, CD8A, CDC25A, CDC25B, CDC5L, CDC6, CDH5, CDK15, CDK2AP1, CDK6, CDKN1A, CDKN1B, CDKN3, CEACAM1, CEBPA, CHAF1A, CHAF1B, CHD4, CHN2, CKS1B, CNOT7, CRK, CRKL, CRLF2, CSF2RB, CSF3R, CSK, CSTA, CSTB, CTBP1, CTNNB1, DAB1, DAPP1, DDR1, DGKA, DGKZ, DNM1, E2F1, E2F4, EEA1, EEF1A1, EGF, EGFR, EGR1, ELP2, EP300, EPB41, EPHA2, EPOR, ERBB2, ERBB4, FBL, FCGR2B, FCRL3, FEN1, FER, FGFR1, FGFR3, FLNA, FOXK2, FRS2, FRS3, FYN, GAB1, GAB2, GAB3, GAS1, GHR, GLRX3, GLYAT, GNAI2, GRB2, GRB7, GRN, HCK, HDAC2, HDAC4, HDAC5, HDAC7, HLA-DMA, HLA-DQA2, HLA-DQB1, HLA-DRA, HNF4A, ICAM1, IFNA1, IFNAR1, IFNAR2, IGF1R, IGFBP7, IKBKB, IKBKG, IKZF1, IKZF2, IKZF3, IKZF5, IL10RA, IL10RB, IL13RA1, IL21R, IL2RB, IL2RG, IL4R, IL6ST, IL7, INCA1, INPP5D, INSR, IRS1, IRS2, IRS4, ITGB2, ITK, JAK1, JAK2, JAK3, JAKMIP1, KIT, KLRC1, KLRC2, KLRD1, KMT2A, LAIR1, LCK, LEPR, LIFR, LIG1, LILRB4, LRIG1, LRP2, LY9, LYN, MAFK, MALT1, MARK3, MCM3, MCM4, MET, MPZL1, MS4A3, MUC1, MYBL2, NCK1, NCK2, NECTIN2, NEDD8, NEDD9, NFKB1, NGFR, NPDC1, NRG1, NRG2, ODF2L, OGT, OMA1, ONECUT1, ORC1, ORC2, PA2G4, PAG1, PAK3, PATZ1, PCED1A, PCNA, PDGFRA, PDGFRB, PDPK1, PECAM1, PIK3R1, PIK3R2, PIK3R3, PILRA, PLAUR, PLCG1, PLCG2, POLA1, PPM1B, PPP2CA, PPP2R5A, PRKCA, PRKCH, PRKN, PRLR, PRMT5, PTGES3, PTK2, PTK2B, PTK6, PTMA, PTP4A3, PTPN1, PTPN6, PVR, PXN, RAB7A, RACK1, RASA1, RASA4, RB1, RBL1, RBL2, RBM4, REL, RGS4, RIN1, RIN2, RIN3, RNF41, ROS1, RPN1, RRN3, S100A1, S100B, SELE, SFN, SH2D1A, SHC1, SHC3, SIGLEC11, SIGLEC7, SIN3A, SIN3B, SIT1, SKP2, SLAMF1, SLAMF6, SMAD3, SOCS3, SORT1, SOS1, SPDYA, SRC, STAM2, STAT1, STAT3, STAT5A, STAT5B, SUFU, SYK, SYNCRIP, SYNGAP1, SYTL4, TAL1, TEK, TFRC, TIE1, TNFRSF1A, TNS2, TNS3, TNS4, TP53, TRA, TREML1, TSC22D1, TSLP, TXK, TXNDC17, UBB, UBE2A, UBE2L3, UBE2M, UBTF, VAV1, VAV2, VAV3, VHL, WRAP73, XRCC5, XRCC6, YWHAG, ZAP70, ZNF207

Column: pone.0018660.s003.xls-interactors-RA_gwas_21
Caption: genetic interactomes, we derived a list of interacting partners for each gwas-geneset (Table 2, **Table S3**)  List of the gwas genes and their interactors.(XLS)  Click here for additional data file
Genes (21): BLK, C5, CCL21, CD40, CDK6, CTLA4, HLA-C, HLA-DQA1, HLA-DQA2, HLA-DRB1, KIF5A, MMEL1, OLIG3, PIP4K2C, PRKCQ, PTPN22, REL, SALL3, TNFAIP3, TNFRSF14, TRAF1

Column: pone.0018660.s003.xls-interactors-RA_interactors_249
Caption: genetic interactomes, we derived a list of interacting partners for each gwas-geneset (Table 2, **Table S3**)  List of the gwas genes and their interactors.(XLS)  Click here for additional data file
Genes (239): ACTG1, AKT1, ANP32A, AP1M1, AP2M1, APIP, APLP1, ATXN1, B2M, BAG2, BCAS2, BCL10, BCL2, BCL2L1, BCL3, BCR, BIRC2, BIRC3, C1QBP, C2, C3, C5AR1, C6, C7, C8B, CALR, CARD11, CASP10, CASP3, CASP6, CASP8, CBL, CCND1, CCND2, CCND3, CCNE1, CCR10, CCR7, CD27, CD4, CD40LG, CD74, CD79A, CD79B, CD80, CD86, CD8A, CDC37, CDK2, CDK7, CDKN1A, CDKN1B, CDKN2A, CDKN2C, CDKN2D, CFLAR, CHD3, CHUK, CNOT7, CPB2, CTR9, DDX3X, DDX5, DNAJA1, DTNB, EGFR, ELF1, ERBB2, ERP44, FBL, FBXO7, FCGR2A, FYN, GAPDH, GCN1, GFI1B, GLRX3, GRB2, GTF2B, HCRT, HDAC3, HDAC4, HIVEP3, HLA-DMA, HLA-DQB1, HLA-DRA, HLX, HSP90AA1, HSPA1A, HSPA1L, HSPA8, HSPA9, IGFBP7, IKBKB, IKBKG, INS, ITSN1, JAK2, KLC1, KLC2, KLC3, KLRC1, KLRC2, KLRD1, KRR1, LAMP1, LAPTM5, LCK, LTA, LTBR, LYN, MALT1, MAP3K14, MAP3K5, MAP3K8, MAP6, MAPK8, MARK3, MCM10, MCM2, MCM7, MS4A1, MTPN, NAP1L1, NCOA6, NFKB1, NFKB2, NFKBIA, NFKBIB, NFKBIE, NGFR, NKRF, NONO, NOTCH1, NRIP1, NSMAF, NT5DC2, P4HB, PAK3, PAPOLA, PCNA, PDIA6, PDPK1, PIK3R1, PLCG2, POLR2H, PPIB, PPM1B, PPP2CA, PPP2R5A, PPP4C, PTPN11, RB1, RCAN2, RCN2, RELA, RFC5, RIF1, RIPK1, RIPK2, RNF11, RPS27A, RPS3, RUNX1, SEC11A, SFPQ, SGK1, SH3GL2, SIN3A, SLC25A5, SLC30A7, SLC39A7, SP1, SPOP, SRC, SRF, SUMO1, TAF4B, TAL1, TANK, TAX1BP1, TBK1, TBP, TCF12, TDP2, TGFBR1, TICAM1, TIMM50, TLE1, TNFRSF11A, TNFRSF12A, TNFRSF17, TNFRSF18, TNFRSF19, TNFRSF1A, TNFRSF1B, TNFRSF8, TNFRSF9, TNFSF12-TNFSF13, TNFSF13, TNFSF14, TNFSF9, TNIP1, TNIP2, TP53BP2, TRA, TRADD, TRAF2, TRAF3, TRAF3IP2, TRAF5, TRAF6, TRAIP, TRIM37, TSG101, TUBA3C, TUBB, TUBB2A, TUBB3, TXN, UBB, UBE3A, UBQLN4, UGGT1, UNC119, USP15, USP7, VAV1, VCAN, VIM, XRCC5, XRCC6, YAP1, YWHAB, YWHAE, YWHAG, YWHAH, YWHAZ, ZFAND5

Column: pone.0018660.s003.xls-interactors-MS_gwas_54
Caption: genetic interactomes, we derived a list of interacting partners for each gwas-geneset (Table 2, **Table S3**)  List of the gwas genes and their interactors.(XLS)  Click here for additional data file
Genes (46): ACP5, ASAP1, ASAP2, AXDND1, C1GALT1, CBLN2, CD40, CD58, CD6, CENPC, CLEC16A, CSMD1, CXCR4, CYP27B1, EN1, EVI5, GPC5, HLA-B, HLA-DRA, HLA-DRB1, IL12A, IL2RA, IL7R, IRF8, JARID2, KCNB2, KIF1B, MET, METTL1, MPHOSPH9, NLRP11, PDZRN4, PTGER4, RAB38, RELN, RFK, RPL5, SGCD, SH3GL2, SLC25A36, TMEM74B, TNFRSF1A, WDR7, ZFHX3, ZIC1, ZMIZ1

Column: pone.0018660.s003.xls-interactors-MS-GWAS_interactors_376
Caption: genetic interactomes, we derived a list of interacting partners for each gwas-geneset (Table 2, **Table S3**)  List of the gwas genes and their interactors.(XLS)  Click here for additional data file
Genes (364): ABL1, ACTG1, ADAM15, ADAM19, ADAM9, ADRB1, AFG3L2, AHCY, AKT1, ALCAM, AMFR, AMPH, AR, ARF1, ARF5, ARF6, ARHGDIA, ATAD3A, ATF7IP, ATP1A1, ATP1A4, ATP2A2, ATP5F1A, ATXN2, B2M, B4GALNT2, BAG1, BAG2, BAG4, BCL10, BID, BIN1, BIRC2, BIRC3, BMPR1B, BRCA1, C1GALT1C1, C1QBP, CAD, CALM1, CALR, CANX, CASP10, CASP2, CASP7, CASP8, CBL, CBLB, CCR5, CD2, CD28, CD4, CD40LG, CD5, CD63, CD74, CD82, CD8A, CDH1, CDIPT, CHUK, CLTC, CLTCL1, CNTRL, COPS2, CRADD, CRK, CRLF2, CSNK2A1, CSNK2B, CTNNB1, CTTN, CXCL12, DAB1, DAP, DAPK1, DAXX, DDOST, DDX3X, DLG1, DLG4, DMXL2, DNAJA1, DNAJA3, DNAJB12, DNAJB9, DNM1, DNM2, E2F1, EBI3, EEF1A1, EGFL6, EGFR, EGR2, EHMT1, EHMT2, EIF5A, EMD, EPPK1, ERAP1, ERH, ERP44, ETV6, EXOC1, EZR, FADD, FANCD2, FANCI, FAS, FASLG, FASTKD4, FBL, FLNC, FYN, GAB1, GATA4, GCN1, GIPC1, GLI1, GLI2, GLI3, GLMN, GPC4, GRAP2, GRB2, GRK3, H2AC4, H2AC8, H2BC3, H3-4, H4C1, HADHA, HARS1, HAX1, HCK, HERPUD1, HGF, HGS, HLA-DMA, HLA-DMB, HLA-DQA1, HLA-DRB3, HLA-DRB5, HNF4A, HR, HSP90AA1, HSP90AB1, HSPA1A, HSPA1L, HSPA5, HSPA6, HSPA8, HSPA9, ICAM1, IKBKB, IKBKG, IL12B, IL2, IL23A, IL2RB, IL2RG, IL6, IL7, INPP5D, INPPL1, IPO13, IPO5, IPO7, IPO8, IRF1, IRF2, ITCH, JAK1, JAK2, JAK3, JUN, KIR3DL1, KIR3DS1, KLRD1, LILRB1, LILRB2, LRP8, LRRC59, LTA, LTB, LYN, MADD, MAGEA1, MAP3K14, MAP4K3, MAPK8, MAPK9, MBP, MDC1, MDM2, MOAP1, MON2, MRPL23, MS4A1, MSN, MTREX, MYC, MYH10, MYH9, MYL11, MYL12A, MYL6, MYO6, NAP1L1, NCK1, NCOA6, NEDD8, NFKB1, NKX2-5, NOL3, NPHP1, NPPA, NSMAF, OMA1, PACSIN2, PACSIN3, PAICS, PAX6, PDCD4, PDCD5, PDCD6IP, PFAS, PFKL, PIK3R1, PIP4K2B, PLCG1, PLS3, PLXNB1, POLR2H, PRKDC, PRPF40B, PSMD1, PSMD2, PSTPIP1, PTK2, PTK2B, PTN, PTPN1, PTPN11, PTPN6, PXN, RAB1A, RAB3GAP1, RACK1, RALBP1, RAN, RANBP10, RANBP9, RARS1, RASSF1, RCAN2, RCN2, RELA, REPS2, RFC5, RHOA, RIPK1, RIPK2, RIPK3, RPA2, RPL23, RPS16, RPS27, RPS27A, RPS3, RPS6KA3, RRP1B, RUVBL1, RXRA, SDCBP, SEC61A1, SEL1L, SGCB, SGK1, SH3KBP1, SHC1, SLC1A5, SLC25A3, SLC25A5, SLC25A6, SLC30A7, SLC39A7, SMAD1, SMAD2, SMAD3, SMAD4, SMPDL3A, SMURF2, SNRNP40, SNX9, SOCS3, SOS1, SPI1, SRC, SSR4, STAM, STARD13, STAT1, STAT3, STAT5B, SUMO1, SYN1, SYNJ1, SYNJ2, TARS1, TCEA2, TDP2, TEC, TGFBR1, TGFBRAP1, TIMM50, TNF, TNFRSF10B, TNFSF10, TNFSF12-TNFSF13, TNFSF13, TNPO1, TP53, TRA, TRADD, TRAF1, TRAF2, TRAF3, TRAF3IP2, TRAF5, TRAF6, TRAP1, TRIB3, TRIM21, TRIM28, TRPC4AP, TSLP, TUBA3C, TUBB, TUBB2A, TUBB2B, TUBB3, TUBB6, TXN, UBA52, UBB, UBC, UBE2I, UBTF, UGGT1, UPF2, USP14, USP15, VARS1, VARS2, VCP, VLDLR, WDR4, XPOT, XRCC5, XRCC6, YWHAG, YWHAZ, ZBTB16
